Paper: PMC9583547
Gene lists read by software from the paper's tables and supplementary files (Rummagene). Names were converted to human gene symbols, whatever the organism studied; row order is not kept.

Column: 12886_2022_Article_2585.nxml--Gene_name
Caption: receptors of steroids: nuclear receptor subfamily 3 group C member 2 (NR3C2), estrogen receptor **1**  Summary of proteins surveyed for and identified in the Skeie and Mahajan [5], choroid-RPE proteome analysis. The relative abundance of proteins in regions of the choroid-RPE complex is represented by the average peptide hits in the periphery, macula, and fovea. Note, this MS/MS data is provided by the Skeie and Mahajan [5], study (Key: P: Involved in progesterone signaling; A: Involved in androgen signaling; G: Involved in glucocorticoid signaling; E: Involved in estrogen signaling; M: Involved in mineralocorticoid signaling; Y: Yes, identified in dataset; N: No, not identified in dataset). Gene names and abbreviations were verified with the GeneCards database [7]AKT2AREGFRFLT1FYNGABRA1GABRA2GABRB2GRB2GSK3BHRASKDRMAP2K1MAPK1MAPK3NENFNFATC2NFKB1NFKB2NR3C1PGRMC1PGRMC2PIK3CBPIK3R1PRKCAPRKCBPRKCDPRKCIRAF1RELARPS6KA1RPS6KA2RPS6KA3SERBP1SHBGSMAD2SMAD3SRCTGFB1AKT1AKT3BADBDNFCCL2CCL3CX3CR1CREBBPCYB5D2EP300ESR1ESR2ESRRAESRRBESRRGFGF2FOXP3GPER1GPRC6AGABRA3GABRA4GABRA5GABRA6GABRB1GABRB3GABRG1GABRG2GABRG3GABRR1GABRR2GABRR3IL1R1IL17RCJUNKEAP1MAFFMAFGMAFKMAPK7NFATC1NFATC3NFATC4NFAT5NFE2L2NR3C2PIK3CAPIK3CDPIK3CGPGRPAQR5PAQR6PAQR7PAQR8PAQR9PRKCZRELRELBSMAD4TSC22D3VEGFASLC39A9
Genes (100): SMAD3, GABRA6, NFATC4, SMAD4, RPS6KA2, GABRA2, REL, FYN, GABRG1, GABRB2, PGR, GABRG3, NR3C1, MAPK3, AKT1, GPRC6A, VEGFA, TSC22D3, GABRR1, PRKCD, ESR1, KEAP1, KDR, RAF1, NFKB1, GABRR3, MAPK1, GABRR2, SMAD2, AKT3, AKT2, MAFF, ESR2, EP300, PIK3CA, CCL2, ESRRB, RELB, GABRB1, BDNF, RELA, PIK3CD, RPS6KA3, GABRA5, NFKB2, MAFK, GRB2, SERBP1, FLT1, EGFR, HRAS, GSK3B, BAD, PRKCI, PIK3CB, MAPK7, PGRMC1, GABRG2, TGFB1, PGRMC2, NFATC2, ESRRA, PIK3R1, GABRB3, NENF, MAP2K1, GABRA1, PAQR6, GABRA3, GABRA4, SLC39A9, PRKCA, RPS6KA1, IL17RC, SRC, SHBG, PAQR9, PRKCB, JUN, NR3C2, PIK3CG, CYB5D2, FOXP3, PAQR7, CREBBP, CX3CR1, ESRRG, NFAT5, NFATC3, FGF2, PAQR8, MAFG, NFE2L2, IL1R1, NFATC1, PRKCZ, GPER1, PAQR5, AR, CCL3
